Source: Rummagene, which extracts columns of genes from supplementary tables. Genes are given as human symbols even where the study used another organism, and not in the table's order.

Genes (6): CYP2E1 UGT1A6 SULT1A1 SULT2A1 UGT1A9 UGT1A1
Column: fphar-09-00653.nxml--Target
Caption: Table **1**  Primers Used for Real-Time PCRUGT1A1UGT1A6UGT1A9SULT1A1SULT2A1GSTa1GSTm1CYP2E1Nrf2β-actin

Paper: PMC6020787
